Source: Rummagene, which extracts columns of genes from supplementary tables. Genes are given as human symbols even where the study used another organism, and not in the table's order.

Genes (222): AAMP, ACBD3, ACOT9, ACYP2, ADSS2, AGO2, AIMP2, AIP, AKAP12, ALDH1B1, ANAPC7, APMAP, APPL1, ARF4, ARHGDIA, ATL2, ATXN2, BICD2, C8orf33, CAB39, CALCOCO1, CAPN7, CAPZA2, CAV1, CC2D1A, CCDC124, CDK5RAP3, CDKN2AIP, CDS2, CEBPZ, CGN, CHAMP1, CHD4, CHUK, CLCC1, CNOT1, CNP, COASY, COG5, COLGALT1, COPS5, CPT2, CRYZ, CSTF1, CTCF, DCPS, DDX10, DDX52, DHTKD1, DIDO1, DOCK7, DPAGT1, EDC4, EGLN1, EIF2AK2, EIF2B3, ELOB, ESYT2, FAM114A2, FASTKD4, FKBP3, FLG, GATAD2A, GNB1, GNE, GOLIM4, GRK2, GRK3, H1-10, H2BC21, HAGH, HARS2, HDDC2, HELLS, HMGA2, HMGN1, HNRNPH2, HPRT1, HTATSF1, IDE, INA, INF2, INPP5F, IRF2BP2, IVD, KDM1A, KDM2A, KIF23, KPLCE, KPNA6, KRR1, LEMD2, LIG3, LIMCH1, LNPEP, LRRFIP2, LSS, MAP4K4, METAP1, MLEC, MON2, MRPL15, MRPL20, MRPS15, MTAP, MTPN, MYDGF, N4BP1, NAA50, NAE1, NCDN, NCSTN, NHP2, NIFK, NOMO1, NOP16, NPC2, NRBP1, NT5DC2, NTMT1, NUP160, NUP58, NUSAP1, NXF1, OGT, OSBPL10, OTUD4, PAPSS2, PBK, PCID2, PDCD4, PDIA6, PIGT, POLR3B, PPAT, PPFIBP1, PPIH, PPP2R5D, PPP6R1, PRDX3, PRPF38B, PSME3, PTMA, PTPN1, PYCR2, RBM34, RBM42, RBM7, RBPJ, RELA, RIOX2, RPL21, RPL26L1, RPL38, RPS10, RPS6KA3, SAP130, SBSN, SCAF8, SCARB2, SCPEP1, SCYL1, SEC16A, SENP3, SEPTIN8, SF3B6, SHMT2, SIPA1, SLC4A7, SMARCD2, SMURF2, SNIP1, SNX2, SPAG5, SPOUT1, SPTLC1, SRPK1, SRSF5, STAG1, STAT3, STK39, SUGP2, TBC1D15, TBC1D5, TBCC, TDRD12, TELO2, TFAM, TFG, TGM1, TMEM245, TMOD3, TOR1AIP2, TRAF2, TRAPPC8, TRIM21, TRIP6, TSPO, TYMS, UBE2D3, UBE2T, UBE3C, UBR2, UPP1, USP9X, UTP14A, UTP15, VAC14, VPS29, WASHC4, WDR12, WDR6, WDR76, WDR77, WDR83, YLPM1, YRDC, ZC3H11A, ZCCHC17, ZMPSTE24, ZNF598, ZNF622
Column: mmc3.xlsx-NKAPL-IP-Gene_Symbol

Paper: PMC12221590
